Paper: PMC3023727
Gene lists read by software from the paper's tables and supplementary files (Rummagene). Names were converted to human gene symbols, whatever the organism studied; row order is not kept.

Column: 1477-5956-9-1.nxml--Protein
Caption: A **2**  Selected differentially expressed proteins are tabulated with mean values for three independent analyses and standard deviation of spot densityHS90betaIRF8HS105 IFaHS105 IFbACTN4HSP70UBE1RIPK2EHD1ENOA
Genes (6): ACTN4, EHD1, HSPA1A, IRF8, RIPK2, UBA1
